Source: Rummagene, which extracts columns of genes from supplementary tables. Genes are given as human symbols even where the study used another organism, and not in the table's order.

Genes (7): CNTNAP2, HDC, IMMP2L, MAOA, NLGN4X, SLC6A3, SLITRK1
Column: v1.xml-Table_1-Gene

Paper: PMC3849218
